Paper: PMC12384570
Gene lists read by software from the paper's tables and supplementary files (Rummagene). Names were converted to human gene symbols, whatever the organism studied; row order is not kept.

Column: biomolecules-15-01205.nxml-Table_3-Gene_Symbol
Genes (9): CYP2E1 CYP7A1 FDFT1 FDPS HMGCS1 MVD PMVK SCARB1 TM7SF2
